Paper: PMC3736318
Source: Rummagene, which extracts columns of genes from supplementary tables. Genes are given as human symbols even where the study used another organism, and not in the table's order.

Column: NIHMS52587-supplement-1.docx-0-Supplementary_Table_1_Genes_and_SNPs_by_which_regions_were_defined_for_VDRE_investigation_1
Caption: each gene region; therefore a trend test was carried out using a 2×16 table (**online supplementary Table 2**)
Genes (44): PTPN22, IRF5, CCR6, IRAK1, PADI4, TLE3, TRAF6, ANKRD55, CD28, GIN1, PRDM1, ARID5B, RASGRP1, TYK2, STAT4, RCAN1, DNASE1L3, MMEL1, CD2, TAGAP, CD40, CD5, BLK, FCGR2A, TRAF1, IRF8, RUNX1, TNFAIP3, AFF3, IL6R, DDX6, CCL21, KIF5A, CTLA4, RBPJ, PRKCQ, REL, SPRED2, GATA3, IL2RB, IKZF3, IL2RA, POU3F1, PTPRC
